Paper: PMC11523856
Gene lists read by software from the paper's tables and supplementary files (Rummagene). Names were converted to human gene symbols, whatever the organism studied; row order is not kept.

Column: 13567_2024_1403_MOESM4_ESM.xlsx-Sheet1-The_Corresponding_Relationship_Between_Receptors_and_Respiratory_Viruses
Genes (27): ICAM1, DPP4, CX3CR1, ANPEP, ANXA5, EGFR, RTN4R, ITGB5, CD209, F11R, ITGAV, NECTIN4, ITGA5, CXADR, ASGR1, AXL, ITGB3, UVRAG, LDLR, WWP2, ACE2, CDHR3, CD46, TFRC, ITGB1, SLAMF1, IGF1R
